Paper: PMC8045709
Gene lists read by software from the paper's tables and supplementary files (Rummagene). Names were converted to human gene symbols, whatever the organism studied; row order is not kept.

Column: fonc-11-651921.nxml--Variable
Caption: by using UALCAN. As shown in Supplementary Figures 1A–N, the expression of SLC39A1, SLC39A8, SLC39A1**2**  Univariate and multivariate analyses of ZIP family genes mRNA level and patient disease-free survivalHRSLC39A1SLC39A2SLC39A3SLC39A4SLC39A5SLC39A6SLC39A7SLC39A8SLC39A9SLC39A10SLC39A11SLC39A12SLC39A13SLC39A14AgeGenderT stageN stageM stageTNM stageGrade
Genes (15): HR SLC39A1 SLC39A10 SLC39A11 SLC39A12 SLC39A13 SLC39A14 SLC39A2 SLC39A3 SLC39A4 SLC39A5 SLC39A6 SLC39A7 SLC39A8 SLC39A9
